Source: Rummagene, which extracts columns of genes from supplementary tables. Genes are given as human symbols even where the study used another organism, and not in the table's order.

Genes (424): ABCA5, ABCC3, ABCC4, ABCG2, ABHD18, ACAA1, ACADS, ACADVL, ACOT4, ACOX1, ACOX3, ACP2, ACP7, ACSF3, ADAM15, ADAM19, ADAM8, ADAMTS1, ADCK2, ADCK5, ADGRE2, ADGRE5, ADGRG1, ADGRG6, AGPS, ALG1, ALG6, ALG8, ALG9, ALOXE3, ANGPTL4, ANO10, ANO9, ANTXR2, APOA4, APOH, ATAD3B, ATG9B, ATP11A, ATP13A2, ATP13A4, ATP1A3, ATP5F1A, ATP5F1D, ATP6V0A4, ATP6V0D2, ATP9B, ATPAF2, B3GNT8, B4GALNT3, BFAR, BLTP1, BMP1, BMPR1A, BST1, CAMLG, CANT1, CBR4, CCDC187, CCDC90B, CD109, CDCP1, CELA3B, CELSR1, CERS3, CERS5, CHDH, CLCC1, CLCN3, CLCN6, CLDN7, CLPTM1, CLYBL, CMC2, COL22A1, COQ3, COQ4, COQ6, COX10, COX4I1, COX7A2L, CP, CPOX, CPT2, CRELD1, CSF2, CTNS, CUX1, CWH43, CYC1, CYP20A1, D2HGDH, DBT, DDOST, DECR2, DGAT1, DHCR7, DHODH, DHTKD1, DISP2, DKK3, DMAC2, DNAJA3, DNAJC10, DNAJC15, DNAJC16, DPAGT1, EARS2, ECE1, ECHDC3, ECHS1, EGF, EIF2AK3, ELOVL4, ENTPD3, ENTPD8, ERBB2, ERGIC1, ERLIN1, ERO1A, ETFB, ETFDH, EXT1, FAM185A, FARS2, FASTKD1, FAT1, FDFT1, FN1, FUT1, GALC, GALNT18, GALNT2, GATB, GC, GCAT, GDPD5, GFER, GFM1, GJB2, GLMP, GLRX5, GPAM, GPC1, GPC4, GPD2, GPR108, GRSF1, GTPBP10, GTPBP3, GUF1, HACD1, HACD4, HACL1, HADH, HADHA, HHAT, HK1, HSD17B4, HYAL3, IBA57, IGF2, IGF2R, IL17RC, IMMT, INS, ISCU, ITGA1, ITGAE, ITGAV, ITM2B, IVD, KCNJ15, KCNK1, KDELR3, KPRP, L2HGDH, LACTB, LAMA4, LAMA5, LAMB1, LAMB3, LCE2B, LCLAT1, LEMD2, LEPROTL1, LETMD1, LIPT2, LMBR1, LMF1, LONP1, LRP1, LRRCC1, LYPD5, LYRM2, MAN1B1, MAN2A2, MANSC1, MCCC1, MCEE, MCUR1, MDH2, METAP1D, METTL15, MFSD8, MGST3, MICB, MIMS1, MIPEP, MISO1, MLYCD, MMAB, MOGS, MPPE1, MPV17L2, MR1, MRC2, MRPL12, MRPL18, MRPL37, MRPL39, MRPL40, MRPL42, MRPL45, MRPL53, MRPL9, MRPS27, MRPS7, MRS2, MSRB2, MTA1, MTCH2, MTCL2, MTG1, MTIF2, MTNAP1, MUC20, MYORG, NAALADL2, NARS2, NCEH1, NCLN, NDUFA10, NDUFA7, NDUFS3, NDUFS7, NDUFV2, NEB, NINJ1, NLRX1, NME3, NSUN4, NT5E, NUDT19, NUDT6, OR51E2, OSMR, OXA1L, OXNAD1, PANX1, PAOX, PAPPA, PARL, PCNT, PCNX3, PDHX, PDPR, PECR, PERP, PEX11G, PEX2, PGAM5, PGAP3, PHB2, PI4K2A, PIEZO1, PIGN, PIGQ, PIK3IP1, PITRM1, PKD2, PLA2G4B, PLA2G4E, PLAU, PLAUR, PLEKHG1, PLOD3, PLPP2, PLSCR3, PLXNB2, PMPCA, PNLIPRP3, PNPT1, POLRMT, POMGNT1, POMT1, PRKCQ, PRSS3, PVR, PXMP4, PYCR1, PYROXD2, RAET1G, RCC1L, RHBDF2, RHOT1, RMND1, RNF223, RPUSD4, SAA4, SAMM50, SCAP, SCARB1, SCNN1A, SDC4, SEMG1, SENP8, SERPINA10, SERPING1, SH3BGR, SIDT2, SLC11A2, SLC12A7, SLC17A5, SLC20A1, SLC25A10, SLC25A26, SLC25A29, SLC25A38, SLC25A39, SLC25A40, SLC26A2, SLC29A3, SLC2A9, SLC30A9, SLC33A1, SLC37A3, SLC41A3, SLC43A2, SLC44A2, SLC44A3, SLC4A11, SLC5A6, SLCO2A1, SLCO3A1, SLIT1, SMIM20, SMIM22, SMPD1, SMPD2, SMPDL3B, SOAT1, SPATA20, SPG7, SPNS1, SPPL2B, SPTBN4, SPTLC2, SQLE, SQOR, ST3GAL4, ST3GAL5, STAG3, SUCLA2, SUMF2, SUN1, SYPL1, TEX35, TGFB1, THEM4, THSD4, TIMM21, TIMM44, TLR1, TLR5, TM2D3, TM7SF2, TMC4, TMC7, TMED5, TMEM132A, TMEM161A, TMEM161B, TMEM177, TMEM223, TMEM231, TMEM254, TMEM39A, TMEM43, TMEM44, TMEM45B, TMEM63B, TMEM87A, TMPRSS11B, TMPRSS11E, TMTC3, TMX4, TNFRSF10B, TNFRSF11B, TNFRSF1A, TOGARAM2, TOR2A, TPCN2, TPST2, TRAP1, TRMU, TRPV3, TSPO, TXNDC11, TXNRD2, TYSND1, UQCC1, UQCRC2, UQCRFS1, USHBP1, VARS2, VCAN, VMA21, VNN1, VNN2, VSIG10, VWA8, WFS1, WLS
Column: 41590_2026_2641_MOESM11_ESM.xlsx-Sheet1-Unnamed_11

Genes (139): ABCA1, ABCA5, ABLIM3, ADAM8, ADCY9, ADGRA3, ADGRE5, ADGRF4, ADRB2, AKAP9, ANGPTL4, ANO9, APBA1, ARHGEF3, ARHGEF40, BCAS1, BFAR, C1GALT1, C1RL, CALU, CBARP, CD99, CDK13, CEP83, CERS5, CLCN6, CLSTN3, COL22A1, COL4A1, COMMD2, CUX1, DAG1, DGAT1, DISP2, DMBT1, DNMBP, DUSP11, EIF1AD, ENPP4, ENTPD3, EPB41L4B, ERAP1, F2RL1, FARP1, FBN2, FMNL1, FXYD5, GALNT18, GALNT2, GDPD5, GJB2, GJB5, GLMP, GPC4, GPR137B, GTPBP2, GUSB, HACD1, HACD4, HLA-A, IFNAR2, IL4R, INTS11, IQCC, KCNJ15, KDELR3, KIAA0040, KIAA0930, LEPROTL1, LMF2, MAN2A2, MMP14, MMRN2, MR1, MSH2, MUC5AC, MUC5B, NLRP2, NQO2, NRDE2, OAF, OTOF, PDCD1LG2, PECR, PEX2, PGAP3, PGLYRP4, PHYHD1, PIKFYVE, PLSCR4, PPT2, PRKCQ, PTGS1, PTTG1IP, RAET1L, RHBDF2, RHBDL2, SACS, SELENON, SEMA3B, SGSH, SIGIRR, SIGMAR1, SLC16A1, SLC26A2, SLC2A6, SLC33A1, SLC35E3, SLC37A1, SLC44A3, SLC44A4, SLC7A9, SLCO4A1, SMIM22, SMPDL3B, SMTNL1, SPTLC3, SSR1, SZT2, TMC7, TMEM131L, TMEM18, TMEM187, TMEM231, TMEM260, TMEM43, TMEM94, TMX3, TPST2, TSKU, TSPAN9, TTC39B, UNC13D, UROS, VSIR, WASHC2C, WWOX, YTHDC2, ZZEF1
Column: 41590_2026_2641_MOESM11_ESM.xlsx-Sheet1-Unnamed_14

Genes (287): AAMDC, ABCA5, ABCC3, ABCG2, ABHD17A, ACOT4, ACTG1, ADA2, ADAM19, ADGRF1, ADRB2, AKAP12, AMACR, ANKS1A, ANO9, AP5B1, APOBEC3F, ARAP2, ARHGAP18, ARHGEF10, ARHGEF3, ARHGEF40, ARMC9, ARSB, ARSD, ARVCF, ASPRV1, ATF6, ATG2A, ATP10D, ATP13A4, ATXN3, B3GNT3, BLTP1, BORCS5, C6orf47, CAMLG, CBLB, CD99, CDA, CDK13, CEACAM5, CEACAM7, CEP83, CERS4, CFH, CHPF, CHST12, CIRBP, CLCN6, CLK3, CLMP, CNOT4, CNPY4, COL18A1, COL22A1, COL4A1, COMMD10, COPS7A, COQ6, CPPED1, CTHRC1, CUX1, CYBRD1, CYP1A1, CYP1B1, DENND3, DGCR2, DHRSX, DISP2, DLG3, DLG5, DNAAF5, DNAH17, DNMBP, EDEM2, EDEM3, EFS, EHBP1L1, EIF2B5, EPB41L4B, ERAP2, ERVMER34-1, EXT1, F2RL1, FARP1, FARP2, FBP1, FCGBP, FCHSD1, FIG4, FLG, FLRT2, FRK, FSTL3, FUT1, FXYD5, GALC, GALNT11, GALNT18, GC, GCC2, GDPD5, GIT1, GLUL, GOLGA1, GRAMD1A, GRAMD2B, GUSB, HACD1, HACD4, HAT1, HCFC1, HLA-C, HOMER3, HSPA1L, HTRA1, HYAL2, IDUA, IFI35, IFNAR2, IL17RA, IL36A, IL4R, IQCC, IQSEC1, IRS2, KANK1, KCNK1, KIAA0040, KIAA1671, LEPROTL1, LGMN, LIPT2, LMBRD1, LRIG1, LRP11, LRRC8E, LTBP1, MACC1, MAMDC2, MAN2B2, MANSC1, MCC, MEGF9, MFSD8, MINK1, MMRN2, MOB3C, MPHOSPH10, MPP7, MR1, MRC2, MREG, MSH3, MUC20, MUC5AC, MUC5B, MZT1, NAA38, NAAA, NADSYN1, NAGLU, NEDD4, NEXN, NID1, NLRP10, NMNAT3, NRP1, NT5DC1, NUB1, P2RY2, PAFAH2, PALM2AKAP2, PARVB, PCNX3, PDCD1LG2, PECR, PEX11G, PEX2, PGAP3, PGM2L1, PHKA1, PHTF2, PIGQ, PIK3R2, PIKFYVE, PINK1, PLA2G4A, PLBD1, PLCB4, PLEKHO2, PLXNA2, PNLIPRP3, POMT1, PPCDC, PPT2, PRMT9, PRSS3, PTPRQ, PTTG1IP, PYCR3, RBM33, RIPK4, ROS1, SAA1, SACS, SCRN2, SDK2, SEC14L2, SEL1L3, SEMA3B, SETD9, SGPP2, SH2D3A, SH3RF1, SIGIRR, SIPA1, SLC16A7, SLC25A26, SLC26A2, SLC29A3, SLC2A9, SLC39A6, SLC4A11, SLCO3A1, SMC5, SMCR8, SMPD1, SMTNL1, SMURF1, SNX15, SNX19, SORCS2, SPECC1, SPECC1L, SPG11, SPPL2B, SPTBN2, SPTLC3, SRL, SRRM2, SSH1, STARD3, STARD5, STXBP2, SYNJ2, SYNRG, TAOK3, TBC1D4, TCP11L1, TCP11L2, TEP1, TLR2, TMC6, TMEM131L, TMEM18, TMEM201, TMEM260, TMEM67, TMPRSS4, TOP1MT, TOR2A, TP53BP1, TRAF3, TRIM33, TRMT2A, TSKU, TSSC4, TTC39B, UBAP2, UBASH3B, UBR4, UNC13D, UNC79, UTRN, VCAN, VPS37C, VSIG10, VTI1A, WDR35, XRCC1, XXYLT1, ZC3HC1, ZFP36L1, ZFYVE19, ZZEF1
Column: 41590_2026_2641_MOESM11_ESM.xlsx-Sheet1-Unnamed_17

Paper: PMC13630567
